Paper: PMC9767928
Source: Rummagene, which extracts columns of genes from supplementary tables. Genes are given as human symbols even where the study used another organism, and not in the table's order.

Column: 41467_2022_35036_MOESM6_ESM.xlsx-Fig_1b-ID
Genes (43): ABAT, ACAA1, ACAA2, ACAD8, ACADM, ACADS, ACADSB, ACAT1, ACAT2, ALDH1B1, ALDH2, ALDH3A2, ALDH6A1, ALDH7A1, ALDH9A1, AOX1, AUH, BCAT1, BCAT2, BCKDHA, BCKDHB, DBT, DLD, ECHS1, EHHADH, HADH, HADHA, HADHB, HIBADH, HIBCH, HMGCL, HMGCS1, HMGCS2, HSD17B10, IL4I1, IVD, MCCC1, MCCC2, MCEE, MMUT, OXCT1, PCCA, PCCB

Column: 41467_2022_35036_MOESM6_ESM.xlsx-Fig_5b_1-ID; 41467_2022_35036_MOESM6_ESM.xlsx-Fig_5b_2-ID
Genes (40): ABAT, ACAA1, ACAA2, ACAD8, ACADM, ACADS, ACADSB, ACAT1, ACAT2, ALDH1B1, ALDH2, ALDH3A2, ALDH6A1, ALDH7A1, ALDH9A1, AUH, BCAT1, BCAT2, BCKDHA, BCKDHB, DBT, DLD, ECHS1, EHHADH, HADH, HADHA, HADHB, HIBADH, HIBCH, HMGCL, HMGCS1, HSD17B10, IL4I1, IVD, MCCC1, MCCC2, MCEE, OXCT1, PCCA, PCCB

Column: 41467_2022_35036_MOESM6_ESM.xlsx-Suppl_Fig_2b-ID
Genes (337): ADNP, AHR, AR, ARID2, ARID3A, ARNT, ASCL1, ATF1, ATF2, ATF3, ATF4, ATF6, ATF7, BACH1, BACH2, BATF, BCL11A, BCL6, BHLHE22, BHLHE40, BMAL1, BRF2, CBX2, CDX1, CDX2, CEBPA, CEBPB, CEBPD, CEBPE, CEBPG, CEBPZ, CLOCK, CREB1, CREB3, CREB3L1, CREB5, CREM, CTCF, CTCFL, CUX1, CXXC4, DDIT3, DEAF1, DNMT1, DUX4, E2F1, E2F2, E2F3, E2F4, E2F5, E2F6, E2F7, EBF1, EGR1, EGR2, EHF, ELF1, ELF3, ELF5, ELK1, ELK4, EOMES, EPAS1, ERG, ESR1, ESR2, ESRRA, ETS1, ETS2, ETV1, ETV4, ETV6, FLI1, FOS, FOSL1, FOSL2, FOXA1, FOXJ2, FOXK1, FOXK2, FOXL2, FOXM1, FOXO1, FOXO3, FOXO4, FOXP1, FOXP2, FOXP3, GABPA, GATA2, GATA3, GATA6, GFI1B, GLI1, GLI2, GLI3, GLYR1, GRHL2, GTF2B, HBP1, HES1, HHEX, HIC1, HIF1A, HINFP, HMBOX1, HMGA1, HMGN3, HNF1A, HNF1B, HNF4A, HNF4G, HOXA1, HOXA10, HOXA9, HOXB13, HOXB7, HOXC11, HSF1, IKZF1, IRF1, IRF2, IRF3, IRF4, IRF8, IRF9, JUN, JUNB, JUND, KDM5B, KLF1, KLF13, KLF2, KLF3, KLF4, KLF5, KLF6, KLF9, KMT2A, KMT2B, LEF1, LHX2, LYL1, MAF, MAFB, MAFF, MAFG, MAFK, MAX, MAZ, MBD1, MBD2, MBD3, MBD4, MECP2, MEF2A, MEF2B, MEF2C, MEIS1, MEIS2, MITF, MNT, MSC, MXI1, MYB, MYBL2, MYC, MYCN, MYNN, MYOD1, NANOG, NCOA1, NCOA2, NCOA3, NEUROD1, NFATC1, NFE2, NFE2L1, NFE2L2, NFIA, NFIC, NFIL3, NFKB1, NFKB2, NFYA, NFYB, NFYC, NME2, NR1H2, NR1H3, NR1H4, NR1I2, NR2C2, NR2F1, NR2F6, NR3C1, NR4A1, NR5A2, NRF1, ONECUT1, OTX2, PAX3, PAX5, PAX6, PAX8, PBX2, PBX3, PCGF2, PDX1, PGR, PIN1, PITX1, PITX2, PKNOX1, POU2F1, POU3F2, POU4F2, POU5F1, PPARA, PPARD, PPARG, PRDM1, PRDM14, PROX1, RARA, RARB, RARG, RBPJ, REL, RELA, RELB, RFX1, RFX2, RUNX1, RUNX2, RUNX3, RXRA, RXRB, SATB1, SETDB1, SIX2, SIX5, SMAD1, SMAD3, SMAD4, SMAD5, SNAI1, SNAI2, SNAPC4, SOX11, SOX13, SOX2, SOX6, SP1, SP2, SP3, SP4, SPI1, SPIB, SREBF1, SREBF2, SRF, STAT1, STAT2, STAT3, STAT4, STAT5A, STAT5B, TAL1, TBP, TBX21, TCF12, TCF3, TCF4, TCF7, TCF7L2, TEAD1, TEAD2, TEAD4, TERF1, TERF2, TFAP2A, TFAP2C, TFAP4, TFCP2, TFDP1, TGIF2, THAP1, THAP11, TP53, TP63, TP73, TWIST1, TWIST2, USF1, USF2, VDR, WT1, XBP1, YBX1, YY1, ZBED1, ZBTB11, ZBTB16, ZBTB33, ZBTB7A, ZC3H8, ZEB1, ZEB2, ZFX, ZHX1, ZHX2, ZKSCAN1, ZNF143, ZNF148, ZNF165, ZNF175, ZNF197, ZNF207, ZNF217, ZNF24, ZNF263, ZNF274, ZNF318, ZNF382, ZNF384, ZNF584, ZNF589, ZNF592, ZNF639, ZNF644, ZNF740, ZNF750, ZNF766, ZNF83, ZNF92, ZZZ3

Column: 41467_2022_35036_MOESM6_ESM.xlsx-Suppl_Fig_2d-ID
Genes (37): ACAA1, ACAA2, ACADM, ACADS, ACADSB, ACAT1, ACAT2, ALDH1B1, ALDH2, ALDH3A2, ALDH6A1, ALDH7A1, ALDH9A1, AUH, BCAT1, BCAT2, BCKDHA, BCKDHB, DBT, DLD, ECHS1, EHHADH, HADH, HADHA, HADHB, HIBADH, HIBCH, HMGCL, HMGCS1, HSD17B10, IL4I1, IVD, MCCC1, MCCC2, OXCT1, PCCA, PCCB
